Paper: PMC11144818
Gene lists read by software from the paper's tables and supplementary files (Rummagene). Names were converted to human gene symbols, whatever the organism studied; row order is not kept.

Column: mmc2.xlsx-Table_S2-Gene_Symbol
Genes (163): AACS, AARS1, ACADVL, ACSL5, ADGRE2, AGAP3, AIF1, AK9, AKR1B1, ANKS3, ANXA7, APH1B, ARID4A, ARPC3, ASAH1, ATPAF1, ATRN, BBS4, BLM, C17orf75, C19orf25, CBR4, CBX3, CCDC154, CCDC157, CENPO, CLEC12A, CLPTM1L, CNEP1R1, CPA3, CSPP1, CST7, CSTB, CTDP1, CTRL, CTSA, CTSF, CTSL, CYP27A1, DCPS, DDX60L, DENND10, DNAJC1, ECHDC3, EFR3A, EGFL7, EIF2B2, ENGASE, ENKD1, ENTPD6, EP400, ERCC2, FANCD2, FCSK, FOXRED1, GALNT11, GANC, GBA1, GCFC2, GPA33, GRAP2, HAL, HELQ, HERC6, HEXA, HSPH1, IDUA, IL11RA, INO80B, INPP5D, IQCE, ITSN2, KIF3A, KPNA2, LAIR2, LCK, LMBR1L, MGAM, MICAL1, MICU2, MNDA, MPZL2, MS4A14, MYOM1, NDUFA13, NMB, NOL3, NPHP4, NSD1, NSUN4, NUDT16, NVL, OXNAD1, PARP4, PDIA5, PEX7, PI16, PI4KA, PIK3C3, PLB1, PLCD1, PLEKHM1, PNKP, PPDPF, PPP6R2, PRPF8, PSMG2, PTK2B, PTPN22, RCCD1, RCSD1, RECQL, RENBP, RETSAT, RIGI, RNPC3, RPS6KB2, RSAD2, RSKR, RUBCNL, SBF1, SCRN3, SENP7, SESN2, SETD1A, SGSM2, SH3TC1, SHPRH, SHQ1, SLC17A5, SLC27A3, SLC29A2, SLC67A1, SORL1, SPG7, SRRT, STARD3NL, SYNE2, TARBP1, TCF3, TGFBR3, TGOLN2, THAP8, THOC1, TJP3, TMEM154, TNFRSF18, TRPM2, TRPV2, TTC21B, TUT1, UBE2T, USP40, USP53, WDR53, WDR74, YIPF1, ZBP1, ZNF486, ZNF558, ZNF738, ZNF783, ZWILCH

Column: mmc2.xlsx-Table_S2-HGNC_ID
Genes (162): AACS, AARS1, ACADVL, ACSL5, ADGRE2, AGAP3, AIF1, AK9, AKR1B1, ANKS3, ANXA7, APH1B, ARID4A, ARPC3, ASAH1, ATPAF1, ATRN, BBS4, BLM, C17orf75, C19orf25, CBR4, CBX3, CCDC154, CCDC157, CENPO, CLEC12A, CLPTM1L, CNEP1R1, CPA3, CSPP1, CST7, CSTB, CTDP1, CTRL, CTSA, CTSF, CTSL, CYP27A1, DCPS, DDX60L, DENND10, DNAJC1, ECHDC3, EFR3A, EGFL7, EIF2B2, ENGASE, ENKD1, ENTPD6, EP400, ERCC2, FANCD2, FCSK, FOXRED1, GALNT11, GANC, GBA1, GCFC2, GPA33, GRAP2, HAL, HELQ, HERC6, HEXA, HSPH1, IDUA, IL11RA, INO80B, INPP5D, IQCE, ITSN2, KIF3A, KPNA2, LAIR2, LCK, LMBR1L, MGAM, MICAL1, MICU2, MNDA, MPZL2, MS4A14, MYOM1, NDUFA13, NMB, NOL3, NPHP4, NSD1, NSUN4, NUDT16, NVL, OXNAD1, PARP4, PDIA5, PEX7, PI16, PI4KA, PIK3C3, PLB1, PLCD1, PLEKHM1, PNKP, PPDPF, PPP6R2, PRPF8, PSMG2, PTK2B, PTPN22, RCCD1, RCSD1, RECQL, RENBP, RETSAT, RIGI, RNPC3, RPS6KB2, RSAD2, RSKR, RUBCNL, SBF1, SCRN3, SENP7, SESN2, SETD1A, SGSM2, SH3TC1, SHPRH, SHQ1, SLC17A5, SLC27A3, SLC29A2, SLC67A1, SORL1, SPG7, SRRT, STARD3NL, SYNE2, TARBP1, TCF3, TGFBR3, TGOLN2, THAP8, THOC1, TJP3, TMEM154, TNFRSF18, TRPM2, TRPV2, TTC21B, TUT1, UBE2T, USP40, USP53, WDR74, YIPF1, ZBP1, ZNF486, ZNF558, ZNF738, ZNF783, ZWILCH
